Source: Rummagene, which extracts columns of genes from supplementary tables. Genes are given as human symbols even where the study used another organism, and not in the table's order.

Genes (5): ACTB, ESR2, FSHR, PRLR, STAR
Column: VMS3-11-e70150.nxml-TABLE_2-Genes

Paper: PMC11629027
